Paper: PMC9722748
Source: Rummagene, which extracts columns of genes from supplementary tables. Genes are given as human symbols even where the study used another organism, and not in the table's order.

Column: pore-28-1610687.nxml--Description
Caption: SPARCL1 expression had relationships with the infiltration level of M1 macrophages and M2 macrophages (**Table 2**)  Correlation analysis between SPARCL1 and immune marker sets of M1 and M2 macrophagecorM1 MacrophageIRF5COX2M2 MacrophageVSIG4MS4A4A
Genes (5): CD68, CD8A, CD8B, CSF1R, IL10

Column: Table2.XLSX-Sheet1-Unnamed_1
Caption: Click here for additional data file
Genes (7): CCL2, CD68, CD86, CD8A, CD8B, CSF1R, IL10

Column: Table4.XLS-Sheet1-Supplement_Table_4_The_correlation_between_SPARCL1_and_other_genes
Caption: Click here for additional data file
Genes (100): ABCG2, ADGRF5, ADGRL4, ANGPT1, APLNR, APOLD1, ARHGEF15, BCL6B, CALCRL, CASQ2, CCM2L, CD34, CD93, CDH5, CLEC14A, CLEC1A, CLEC3B, CNRIP1, CSGALNACT1, CYYR1, DAAM2, DGKI, DIPK2B, EBF2, ECM2, ECSCR, EDNRA, EMCN, ERG, ESAM, FAM124B, FAM13C, FAM162B, FHL5, FILIP1, FLT1, FLT4, FXYD6, GALNT15, GASK1B, GIMAP6, GIMAP8, GPIHBP1, GUCY1A2, HIGD1B, HSPA12B, IGFBP5, IRAG1, ITGA8, JAM2, JAM3, JCAD, KCNE4, KDR, KLHL4, LDB2, LHFPL6, LMOD1, LRCH2, MAP1B, MMRN1, MMRN2, MYCT1, NOTCH4, NXPH3, PCDH17, PDE1A, PDE1C, PDE2A, PGM5, PLCL1, PLN, PREX2, PRKG1, RASGRF2, RCAN2, RFTN2, RGS5, RHOJ, RNF180, ROBO4, RUNX1T1, SCN4B, SEMA3G, SLCO1C1, SPARC, SYNPO2, TAL1, TCEAL7, TEK, THSD7A, TIE1, TIMP3, TM4SF18, TMEM204, TNS1, VSTM4, VWF, ZNF366, ZNF521
